Paper: PMC12221496
Gene lists read by software from the paper's tables and supplementary files (Rummagene). Names were converted to human gene symbols, whatever the organism studied; row order is not kept.

Column: main.nxml-Table_2-Genes
Genes (9): BCL2, CASP9, CLDN1, CLDN3, CLDN5, GAPDH, GHR, HPRT1, IGF1R
